Gene lists read by software from the paper's tables and supplementary files (Rummagene). Names were converted to human gene symbols, whatever the organism studied; row order is not kept.

Genes (819): CST4, SERPINA5, CXCL16, ENDOD1, PARPBP, IGFBP2, DPP7, MGAM, DDX24, ITFG1, OMD, MELTF, XYLT1, GOLM1, COL15A1, ANOS1, GLB1, DBI, CHMP2A, FBN2, EHBP1L1, CA2, PATJ, PGLYRP2, CDH1, KRT85, ACTG2, PHKA1, CD5L, FCGR3B, APOA1, APOC3, MYH9, MAN2B2, ACTN1, BCAM, SPP1, PPP1R37, SH3BGRL, SERPINF2, QDPR, EPHB4, ITGB1, IFT56, PRG2, ZG16B, DLST, FCN2, KRT13, COL18A1, FGFR1, APOA2, IVL, CD74, PACS1, CSTB, CHL1, CD99L2, SHISA5, MADCAM1, ASAH1, SIRPB2, MYT1L, CSPG4, TUBA1C, AQP1, DHRS2, CDH3, ANTXR1, HAMP, MMP2, CD276, PPIA, HEXB, ADGRF5, ACVR1B, ROR1, HSP90B1, ATRN, AZU1, NPR3, GNG12, C1R, LTBP2, MDH1, IGSF8, FGFR2, PIGR, PGD, PI16, IDH1, LTBP4, AXL, PEPD, MMP9, PPT2, COL1A2, PGLS, YWHAE, CD9, PLAUR, VPS4B, PTPRD, TXN, KRT8, PDGFRB, CTSD, FCGBP, C16orf89, APOH, S100A6, COCH, EGF, UCHL1, WTAP, EDN3, SELL, SZT2, DLK1, THBS4, FTL, MT-CO2, KRT1, PCOLCE, KRT14, CCN2, SH3BGRL3, ACE2, SIRPA, HMCN2, PTK7, MIA3, IL18BP, MUC5B, CRIPTO, DDAH1, LUM, SOD1, RNF149, GPC3, EFEMP1, COL5A2, COTL1, MYH14, LGALS3BP, APOB, CP, FZD8, EIF6, MPO, LCN1, LAMA5, CPZ, BASP1, FAM151A, GPC1, NTM, ISLR, VTCN1, PSAP, IGFBP5, PODXL2, CD300A, GPRC5C, QPCT, SIRPB1, CPE, GSTP1, EZR, CD44, TTC21B, C8G, PTGDS, CDH15, NARS1, F2, BAAT, NAGLU, STAB2, CTBS, ACAN, SERPINB3, HTRA1, DMKN, ADGRE1, ACO1, SNX9, COL6A1, PSMA4, CFI, ART3, ENPEP, JCHAIN, NQO2, KRT19, COL5A3, GP6, ARHGAP29, HP, HRG, SERPING1, FZD4, PTMA, C6, SPRR2E, HAVCR2, L1CAM, DAG1, BKGD, GRN, DCD, PLD3, NGFR, ENOPH1, GLYATL2, SELENOP, ALB, PRR4, ITIH2, CNTFR, KRT5, CDHR5, FBLN2, CD93, CD14, TNFRSF1A, PDCD1LG2, CTSA, TNC, RBP4, PRRG1, CPNE3, KRT84, MUC1, PROCR, MIEN1, KRT9, SUSD5, CD248, LAMP3, IFT25, SPARCL1, PRELP, TFPI, MANBA, ACP3, ICOSLG, PDCD6IP, TFF2, KLK11, CD177, HSPG2, TF, EFEMP2, LAMB2, PLG, SFN, PFN1, TNFRSF12A, BTLA, S100A12, MASP2, PTPRS, BID, CRACDL, TTN, THBS1, MYH10, PBLD, KRT2, HEXA, APOA4, CFHR2, PTPRJ, CD300E, MMRN2, PAM, PPIC, CALR, CUTA, SLC44A4, TGFBR3, RALGPS2, CADM4, ALDOA, DPP4, TFF1, ANG, THY1, VMO1, CFH, CAPZA1, BOD1L1, WFDC2, GLA, SCNN1G, LY6D, NWD2, SEMG1, KRT72, ACTB, ACTN4, PRG4, PEBP1, CREB3L3, HBB, THADA, SULF2, GPRC5B, CD59, PVR, GGH, DCHS1, KIAA0319L, FLNB, TGOLN2, RNASE1, CTSH, HYAL1, HSP90AA1, DNASE1, FREM2, NHLRC3, C7, KMT2A, SCG5, SLC28A1, C9, PRDX2, CST3, CALCA, EPHB3, PGA4, ZBTB18, SERPIND1, DSC2, PGK1, MMP7, OPCML, ICAM1, LRG1, CLIC1, DEFB1, KRT10, FBLN1, NRXN1, CLEC14A, JAM3, DMP1, CALB1, PKM, THBD, RHCG, CD84, ADM, CHMP5, STXBP2, GPC6, C3, CTSZ, GC, PCDH1, CTSC, PODXL, EPHA4, PENK, SLIT3, PHF14, AFM, S100A11, ALOXE3, PARK7, EGFR, GLG1, LAMA4, BGN, RTN4RL2, CFL1, FLNC, GNPTG, OLR1, CLSTN1, CHODL, MCAM, AKR1B1, IGLL5, GM2A, HPX, ADGRL1, SLC30A6, SERPINB4, SELENBP1, CAMP, SERPINC1, IL10RB, RPLP2, SPRR3, CANX, SERPINA6, ORM2, RETN, MSLN, AGRN, CKB, VSTM1, PTPRG, FSTL1, PRDX6, POMC, VASN, LRP1, CHGA, CD7, UBA1, SCGB1A1, FABP1, TPI1, SCG3, ADGRG1, PRDX5, ALDH2, LTF, CLEC3B, ARHGDIB, COL6A3, CPM, S100P, MARCKS, FLG, NXNL1, KL, PROM1, NEO1, YWHAG, AGT, BSG, CD27, C5orf15, IGFALS, SHISA7, COL1A1, FABP5, TAC3, COMP, SPATA7, SPINK5, CEL, PRSS8, SOD3, CA12, KRT4, CADM2, NHERF1, WDR1, ARSB, MUCL1, CILP, NEGR1, DICER1, INAFM1, LCN2, GPC4, LAMP1, PGC, COL3A1, GAPDH, PSORS1C2, TCN2, LTBP1, RNASE7, FN1, S100A8, TNFRSF14, IL1RN, EFNB1, CRISPLD2, ITLN1, PDCD6, ABHD14B, CUBN, HBD, APOD, ASGR2, GAA, LY6H, IFI30, HSPA5, NID1, SDC1, SDK1, HMCN1, AHNAK, AMY2A, CHD8, ADAMTS5, PLXDC1, MYLK, CAPG, MYOC, BTD, VNN1, LSAMP, SERPINA1, VGF, SLITRK1, TGFBR2, RAB7A, FOLR1, C4A, MGP, CD58, BMPR2, LDHB, SCUBE1, OC90, CSF1, SFRP4, TWSG1, CD320, KIRREL1, GSTO1, NAPSA, CDH2, IL6ST, FGB, ANXA6, PXDN, FUCA1, TFF3, CCN5, A2M, ASGR1, ZSWIM8, LYVE1, DPEP1, SLC12A3, C8B, GDF15, DDX6, OLFM4, CDH13, COL12A1, VCAN, LYPD3, QPRT, TGFBR1, IGFBP7, SLURP1, ENO1, KRT16, ROBO4, CILP2, MMRN1, NPC2, HSPB1, KLK1, FXYD2, SPINK1, TNXB, DEFA4, NEU1, PCDHGC3, SPINT1, PCSK1N, SDCBP, BLVRB, AMBP, SERPINA3, BTN2A2, VIM, SCUBE2, EPHA7, PAPLN, MT2A, MOCS2, GNS, PRNP, FAM20C, AKR1A1, PAPPA2, FBLN5, JAKMIP3, PTGR1, NUTF2, AMPH, MPZL1, CD99, SNCG, C1S, COL2A1, PRDX1, IL1RAP, LMAN2, BCAN, AHSG, DNER, CNDP2, KRT17, FBN1, C6orf120, FURIN, ACP2, PDZRN4, NOTCH2, SBSN, B2M, UMOD, S100A7, ACE, ORM1, CD300LF, YWHAB, PTTG1IP, TNFRSF11A, LRP2, NSFL1C, KRT6B, ANGPTL2, DNPH1, ALDOB, ARSA, RARRES2, KLK3, GLRX, IGFLR1, SPOCK1, GDI2, FABP3, CRB2, CRTAC1, PI3, EFCAB14, TSG101, CRYAB, ABI3BP, GALNS, EPHB6, PPIB, DSG1, CHGB, ANPEP, BANF1, QSOX1, VASP, SERPINA7, SLC12A1, SHISA6, NUCB1, CAT, ARHGDIA, THBS2, UBQLN1, CFB, GSN, BHMT, VAT1, IGLL1, ITGA7, EPHB2, FLNA, LAMB1, LAMC1, PCDH17, KNG1, CFD, CDH6, PSCA, FAM174A, DMBT1, HMGN2, DDAH2, RNASE2, SPRR1A, TUBB, MSN, LSR, LAIR1, AZGP1, SDC4, CLSTN3, CD55, MDK, KRT33B, F12, TAGLN2, SDF4, CPQ, ITIH4, REG1A, NECTIN2, ANXA1, TTR, HNRNPK, CADM1, VCAM1, HLA-B, PEBP4, PLXDC2, CTSB, TMSB4X, DDR2, GGT6, PLA2G15, TNFRSF10C, CALML5, PIP, HRC, PTPRN, FGA, DCN, MYDGF, GINM1, IST1, KRT86, ITIH1, PLAU, COL14A1, ARMH4, TNFRSF1B, UBC, RDX, CST6, VTN, RAD23B, HEG1, APOC1, GP2, FBP1, GGT1, P4HB, ECRG4, NCR3LG1, CDH16, CSTA, ENSA, NDC80, KRT31, RAB10, HBE1, SECTM1, PGLYRP1, SCG2, APOE, CDH11, SORCS2, DDR1, UQCC4, CPN2, CD300LG, LCP1, DSG2, PHLPP1, OSCAR, PLS3, COLEC12, CRNN, PROZ, LEAP2, RELT, SLC3A2, CMBL, APP, RNASET2, MEP1A, MME, H2AC12, SERPINA2, LAMP2, CLEC4G, GFRA1, IDS, DPT, VSIG4, TGM4, SUSD2, S100A9, MVP, COL28A1, FGL2, YIPF3, MXRA8, NCAM1, PCDH18, S100A4, MYH8, MAN1A1, LFNG, CA1, LDLR, HSPA8, A1BG, MATN4, CPVL, SIAE, PRKCSH, COMT, SEMG2, TIMP2, CLU, LGMN, PRCP, SEZ6L2, IGFBP3, ANP32D, ALDH1A1, PIK3IP1, SCPEP1, FGG, NECTIN4, ACY1, YME1L1, TIMP1, FAM3C, PPT1, C1RL, GUCA2A, GPX3, YWHAZ, LYNX1
Column: pone.0135415.s002.xlsx-Sheet1-Gene_names_primary
Caption: DiLeu quantification ratios for identified proteins(XLSX)  Click here for additional data file

Genes (50): EDN3, WTAP, PPP1R37, TUBA1C, SCNN1G, FABP1, KRT14, PPIA, PVR, ACP3, TFF3, PTGR1, GP2, SEMG1, C6, AHNAK, FTL, SERPINF2, OC90, RPLP2, TTR, COL14A1, HBD, FXYD2, KRT16, SEMG2, ENSA, MMP2, AFM, ANOS1, BANF1, HSPB1, ECRG4, PPIC, BLVRB, SLIT3, TNFRSF12A, PLS3, PRDX2, ALDH1A1, CKB, CSTA, TIMP1, ZBTB18, PARK7, DMBT1, F12, DBI, MDK, S100A4
Column: pone.0135415.s004.docx-0-Gene_names_primary; pone.0135415.s004.docx-0-T-test
Caption: not. The possibility exists that some proteins were differentially expressed due to alpha-blocker therapy. **S1 Table**  Differentially expressed proteins determined by DiLeu labeling of LUTS urine.(DOCX)  Click here for additional data file

Paper: PMC4534462
